Paper: PMC11099079
Source: Rummagene, which extracts columns of genes from supplementary tables. Genes are given as human symbols even where the study used another organism, and not in the table's order.

Column: 44318_2024_77_MOESM1_ESM.pdf-0-Unnamed_3
Genes (16): RBBP4 PRKCB SMCHD1 RUVBL2 RBBP7 TRIM28 CBX3 RUVBL1 NCOR1 CHD4 KMT2D HCFC1 HNRNPU ARID1A SATB1 OGT

Column: 44318_2024_77_MOESM1_ESM.pdf-0-Unnamed_4
Genes (20): SMAD3 IRF8 EBF1 RUVBL1 DDX5 ILF3 SNX5 RUVBL2 NCF1 INO80C HCFC1 SPEN REL CRLF3 STAT3 NFATC1 ARID1A TRIM28 STAT1 ELF1

Column: 44318_2024_77_MOESM4_ESM.xlsx-GO_Cluster_1-Unnamed_2
Genes (16): U2AF1 STRAP HNRNPH1 SNRPA1 LSM3 C1QBP SNRNP40 HNRNPA3 HNRNPU DDX20 DDX1 EFTUD2 CSTF3 AICDA LGALS3 SRSF7

Column: 44318_2024_77_MOESM4_ESM.xlsx-GO_Cluster_1-Unnamed_4
Genes (22): E2F3 INSM1 DSN1 TIMELESS MIS18BP1 NEK6 MAD2L1 ERH CENPE CIT ANAPC1 E2F8 CDC7 HELLS SPDL1 GAS2 PARD6G MLF1 TFDP1 KIF23 MCM5 MCM3

Column: 44318_2024_77_MOESM4_ESM.xlsx-GO_Cluster_1-Unnamed_5
Genes (16): SERPINB9 WNT10A ARX HSPA4 CASR IFNG MYCN HNRNPD VDR HMGB2 PDCD5 POU5F1 HNRNPU LRRC32 PF4 DNMT1

Column: 44318_2024_77_MOESM4_ESM.xlsx-GO_Cluster_1-Unnamed_7
Genes (23): E2F8 AEBP2 DDX20 SMYD2 YBX3 PHF19 ARX FOXG1 FEZF2 TIMELESS HMGN2 STRAP ID3 POU5F1 INSM1 IFNG PRMT5 VDR DNMT1 WWC1 C1QBP CBX2 JAZF1

Column: 44318_2024_77_MOESM4_ESM.xlsx-GO_Cluster_1-Unnamed_8
Genes (48): AEBP2 POU5F1 BATF LRPPRC DDX1 GTF3C5 ASF1A INSM1 GTF3A CDCA7L FOXB2 PRMT5 POLR1B E2F8 DPF1 ARX ZNF750 UCHL5 CDK8 PRIM2 IFT57 PAXIP1 SMYD2 TFDP1 CARM1 E2F3 PHF19 ID3 CREB5 MLF1 C1QBP BATF2 HNRNPD WWC1 TIMELESS YBX3 HMGB2 CBX2 HELLS JAZF1 DHX36 FOXB1 VDR FEZF2 FOXG1 CDCA7 LHX6 DNMT1

Column: 44318_2024_77_MOESM4_ESM.xlsx-GO_Cluster_1-Unnamed_10
Genes (12): BLM MSH6 XRCC2 NABP1 PAXIP1 NUDT1 UCHL5 HUS1 USP1 NSMCE1 POLQ ASF1A

Column: 44318_2024_77_MOESM4_ESM.xlsx-GO_Cluster_2-Unnamed_2
Genes (13): WFS1 CDK5RAP3 ERO1A EDEM3 EDEM1 CASP12 XBP1 DERL1 ERN1 STC2 BHLHA15 HERPUD1 DNAJC3

Column: 44318_2024_77_MOESM4_ESM.xlsx-GO_Cluster_2-Unnamed_3
Genes (50): KCNN3 TRAM2 SAR1B CACNA1D PREB TRPV4 SLC38A10 ABCB6 LAPTM4A SLC6A9 ATP5PO ATP5PF FADS1 SLC30A3 ERO1A KCNN1 SLC38A11 RAB2A SLC44A1 SLC48A1 ATP6V0A1 KCNMB4 SLC1A4 SLC16A8 FADS3 ATP1B1 DBI SLC35F5 RBP1 SLC75A1 SCFD2 RAB3D CLIC5 SLC15A1 SLC22A1 FADS2 TRAM1 SLC39A4 SLC45A1 ABCA7 SIL1 SLC16A5 FA2H TMED10 KCNQ4 XBP1 ATP6V1G2 TMEM38A SLC2A5 CHMP2A

Column: 44318_2024_77_MOESM4_ESM.xlsx-GO_Cluster_2-Unnamed_4
Genes (48): SEC13 NDUFS6 BET1L MVB12B SLC3A2 SLC39A11 KCNAB2 SLC7A5 ANO7 DERL1 SLC7A3 SNX20 APOA1 YIPF5 GABRR2 GLRX ATP2B4 CLDN10 APBA1 SNX32 TIMM21 UQCR10 ATP10A UCP1 SLC39A13 ATP13A1 KCNK3 LMAN1 TRPC1 RAB26 RRBP1 NDUFB2 SLC3A1 ERGIC1 NDUFB9 BET1 HAP1 NAPA GET4 STX18 MCOLN2 SLCO4A1 P2RX3 CYB561 YIF1A AMN ATOX1 TIMM13

Column: 44318_2024_77_MOESM4_ESM.xlsx-GO_Cluster_2-Unnamed_5
Genes (42): DHRS9 PHGDH CYB561 DHRS7 GLDC UQCR10 ALDH3B1 SCD5 QSOX1 DUS1L NXN SDR9C7 DIO1 PIPOX HGD DHRS7B HSD17B2 ERO1A ALDH8A1 FADS2 CREG1 ALDH18A1 NDUFB2 PHYHD1 ACOXL NDUFB9 GPX4 HTATIP2 ALDH9A1 KCNAB2 TXNDC2 ASPH FA2H P4HA2 IMPDH1 TECR AOX1 NDUFS6 GLRX FADS3 GPX7 FADS1

Column: 44318_2024_77_MOESM4_ESM.xlsx-GO_Cluster_2-Unnamed_6
Genes (31): SMPDL3B PLA2G12A MGLL A4GALT LIPG PMVK TECR MBOAT2 INSIG1 FA2H HSD17B2 SOAT2 APOA1 ENPP6 SMPD2 FADS1 PAFAH2 CDS1 MVK PLD3 PLA2G5 PLA2G6 LPIN3 SCD5 FADS2 SLC27A3 FADS3 MOGAT1 PTGES NPC2 XBP1

Column: 44318_2024_77_MOESM4_ESM.xlsx-GO_Cluster_2-Unnamed_7
Genes (30): TRPV4 TRPC1 ATP1B1 KCNAB2 SLC38A11 KCNN3 ATP5PO P2RX3 ATP6V0A1 SLC39A11 KCNMB4 CLDN10 TMEM38A MCOLN2 SLC38A10 CLIC5 KCNN1 SLC39A4 ATP5PF SLC39A13 GABRR2 ATP2B4 ATP6V1G2 KCNK3 SLCO4A1 KCNQ4 ATOX1 SLC22A1 CACNA1D SLC30A3

Column: 44318_2024_77_MOESM4_ESM.xlsx-GO_Cluster_2-Unnamed_8
Genes (33): VEGFA ST18 HEXIM2 ZNF219 MZF1 THRB MLXIPL CDKN1C MXI1 CUX2 PAX3 DACT1 SPDEF DLX1 TRIB3 WFS1 XBP1 PRDM1 BMP6 HES7 DUSP22 KANK2 SLA2 WWTR1 E2F1 ZBTB42 NR1H4 GBP4 HMGA2 HDAC7 GLIS2 TRPV4 NKX6-2
